Gene lists read by software from the paper's tables and supplementary files (Rummagene). Names were converted to human gene symbols, whatever the organism studied; row order is not kept.

Genes (11): FGFR1 AREG EREG HBEGF FGF1 VEGFA EGFR PDGFC PDGFB NRG1 FGF2
Column: 41598_2024_Article_70358.nxml-Table_3-Gene

Genes (22): ITGB4 SEMA6C ITGB5 NRCAM LAMC2 SEMA4C ICAM1 ITGA5 ITGB6 ITGB1 SEMA3F ITGAV TGM2 SEMA4F ITGB8 SEMA3C LAMA3 ITGA3 ITGA2 LAMB3 SEMA4B SEMA7A
Column: 41598_2024_70358_MOESM1_ESM.pdf-8-Gene

Genes (7): BMP2 WNT7B BMP4 WNT7A BMP1 HBEGF VEGFA
Column: 41598_2024_70358_MOESM1_ESM.pdf-9-Gene

Genes (39): ANLN ATAD2 TMPO TUBA4A KPNA2 LAMB3 LAMC2 LMNB1 ITGA2 FSCN1 HSPB1 KRT17 CTNNB1 S100A10 MKI67 NET1 MCM4 TGFBI MAP4K4 CD24 JUNB CDH1 RHOB TNS4 TGM2 TOP2A PCNA ITGB4 PHLDA1 SPINT1 SLC2A1 ITGA3 B4GALT1 CDKN1A MYBL2 H2AZ1 ADGRG1 FURIN PMEPA1
Column: 41598_2024_70358_MOESM1_ESM.pdf-10-ANXA2

Genes (41): SOX4 ARHGAP11A KIF23 SDC4 FANCI SMAD3 RACGAP1 PTPRK JUN LRRC8A TPX2 SKIL PCDH1 NT5E ULK1 MSN ZFP36L1 F3 AMIGO2 GRB10 BTG1 CCNA2 PLAU TACC3 IL1A PDLIM7 SERPINE1 JAG1 RRM2 CCNB1 ECE1 TONSL SMC4 ITGB6 SEMA3C CD44 BHLHE40 UBE2S ASPM PLK1 GPR157
Column: 41598_2024_70358_MOESM1_ESM.pdf-11-IER3

Genes (36): PDGFB GRAMD1A FSTL3 GBP2 NEDD9 WNT9A TP53I3 CDK1 EPAS1 CDC6 MCM2 SPAG5 BUB1B AKAP12 CLDN1 SEMA7A NEURL1B COL7A1 MCM6 CXCL8 KIF11 KCTD11 MCM5 CREG2 FRMD6 RND1 MCL1 HBEGF DBN1 SMOX IQGAP3 DSC2 B3GNT5 SACK1D COXFA4L3 SH3KBP1
Column: 41598_2024_70358_MOESM1_ESM.pdf-12-ZNF185

Genes (29): ISG20 MROH6 LUZP1 MYO19 KIFC1 AURKB LIG1 CARD10 CLTB MTHFD1 RASGRP1 FBXO32 LBR WDR62 JAG2 SERPINE2 PHC2 GSN SEMA4C LFNG TNFAIP8 ATOSB KNTC1 PIF1 CCDC9B IGSF3 TFRC CTSB NOP56
Column: 41598_2024_70358_MOESM1_ESM.pdf-13-CNOT8

Genes (19): MCM8 PFAS DBF4 KRT81 MIS18BP1 GEMIN4 ABLIM3 FNBP1L SERBP1 SGO2 TFDP1 PRSS22 MICAL1 ABR SUPT16H PTTG1 CPNE7 E2F1 ITGB1
Column: 41598_2024_70358_MOESM1_ESM.pdf-14-POLD2

Genes (31): CIP2A STIL HELLS PHLDB2 PCED1B TCF19 VASP MUC13 ACKR3 TES TRAP1 RFC2 SPNS2 FAM81A PTDSS1 FIGNL1 APBB2 MTHFD2 SHMT1 CMIP XRCC2 NSD2 IL4R DUSP10 BARD1 TOMM40 IRF2BPL CDCA7 UCK2 CSNK1E SAMD4A
Column: 41598_2024_70358_MOESM1_ESM.pdf-15-CARD11

Genes (39): FSTL1 SSRP1 DNAJB2 RBL1 DDX39A BNIP3L PNMA1 SEC14L2 PTPN12 ZWILCH NFKBIA TYMP SNX29 RANBP1 CBX2 TIPARP SHMT2 COL1A1 CDCA3 BIRC5 GMIP JPH1 FERMT2 PIMREG SUSD6 THEM6 NOP58 TSPAN14 MISP TP53INP1 USP1 MYD88 LY6E TNFRSF10D FBL SLC29A1 LRPPRC AGPAT5 SH3BGRL3
Column: 41598_2024_70358_MOESM1_ESM.pdf-16-MAP2

Genes (41): TTYH3 RPA1 PHF19 SMC1A CENPX CNN2 TMSB4X SEMA3F MGME1 SLC22A3 LGR4 HK2 S100A2 PA2G4 TGFBR2 KNSTRN SKA3 OSMR SMURF2 ACVR1 CHAF1B DIAPH3 GPRC5A CERK RELB DEPDC1B CLSPN ALDH1A3 KIF3C SNX33 PLCXD2 RNF44 IVL PHLDB1 HACL2 NPR3 RPP25 ABCE1 GMPS ITGB5 PGM2L1
Column: 41598_2024_70358_MOESM1_ESM.pdf-17-PLK4

Genes (39): DONSON ATAD5 DUSP1 KIF26A MRTFA MSH6 CEP170 TROAP LRRC58 FGD6 DUSP6 DAAM2 CAVIN1 DHRS9 MFGE8 THOP1 CEBPA LTBP2 UNC93B1 SLC38A2 ATXN1 SERPINB5 PDE3B TREM1 CHEK1 GADD45B CEMIP2 AREG TNFAIP3 RAD51AP1 RIF1 KDM5B LIF CKS2 ORC6 TRIM29 MYBBP1A RPUSD1 SKP2
Column: 41598_2024_70358_MOESM1_ESM.pdf-18-STK38L

Genes (39): MMD UGT8 FBLIM1 CDC42EP3 LYPD3 FMNL1 SERINC1 ANGPTL4 HYCC1 AK2 FHL2 GULP1 CSGALNACT1 SLITRK6 AJUBA WNT7B SGPL1 SAE1 RFC4 EHD1 MAFF ATAD3A HYAL1 TTF2 DNA2 TNFAIP1 SLC9A2 PON2 CDCA7L SMPD4 SKA1 FKBP5 S100A6 UCHL5 CPAP GMNN ZDHHC21 MESP1 PGBD5
Column: 41598_2024_70358_MOESM1_ESM.pdf-19-CSRNP1

Genes (39): SMCHD1 ALDH3B1 PHTF2 NCAPG MASTL SREK1IP1 PELP1 FARSB CENPM CENPA XPR1 LIPG HEG1 IGFL1 PIM1 AKAP1 RAD18 GINS2 COQ8A FZD10 PCNT KCTD3 LMCD1 ID2 OPTN TPM1 WDR76 HSPA4L TMCC1 SCARB1 PCGF3 RASD1 RAB5B POLE3 OIP5 IPO9 CENPF LMBR1L CAPN8
Column: 41598_2024_70358_MOESM1_ESM.pdf-20-ABCG2

Genes (40): TRIO PRAG1 SLC4A11 CMTM3 TOB1 TNFRSF21 NCK2 CAMK1D COLGALT1 CCDC50 SERINC2 CTTNBP2NL HASPIN DCBLD1 SLC4A3 DHRS7 FOXRED2 CCN2 ARRB2 IMP4 SPSB1 ORAI2 GLIS3 GAS2L3 PARD3 VRK1 SNRNP25 NRCAM ACTN1 CDKN1C MED15 PHLDA2 PPARGC1B PPP1R15A SKA2 PRPS2 PTGS2 MAP1LC3B GPR87 PHGDH
Column: 41598_2024_70358_MOESM1_ESM.pdf-21-PPP2R5B

Genes (40): SRC EZH2 ATP1B1 ARL6IP1 TYMS RFWD3 DNAJA3 FBXO5 WSB2 ATP5MC1 MYO5A EPN3 IFNGR2 EPB41L1 DSN1 POLA1 GINS4 ZC3H12A NAT10 ITPRIP CEP152 LBH RFC5 SRRD TC2N CLIC4 NDST1 PID1 MTUS1 ELOVL6 SPECC1 ABTB2 FAM110C DHX32 RPL22L1 NOL6 CNOT12 MMS22L TSR1 NUP205
Column: 41598_2024_70358_MOESM1_ESM.pdf-22-PBXIP1

Genes (36): CDKN2C CENPH BCL10 CEP78 FANCG LPL CYFIP2 ZNF367 CKAP5 WWP1 NUSAP1 TMT1A NKD1 ERCC1 CENPN TMEM201 ST6GAL1 RCCD1 BACH1 DDIAS CXCL1 ZNF703 IMPA2 MARCKSL1 GLB1L2 ADCY3 MARCKS F2RL1 KIRREL1 SACK1E MAP3K21 S100A4 KLHL24 GLRX SYNPO IPO5
Column: 41598_2024_70358_MOESM1_ESM.pdf-23-PRIM1

Genes (38): RMI2 ALYREF ABCB10 HADH HOMER3 MCF2L2 SMTN RAPGEFL1 FBXL18 POC1A ERLIN1 FAM43A PSEN1 SLC27A2 MYB YIPF3 PFKFB3 TGIF1 GJA1 SPDL1 NRG1 CDK17 USP53 C21orf58 MIMS2 F2R PML SMOC1 PGAM5 TPST1 RIPK4 NCAPH2 CABYR ERCC6L DYNC2I2 GRPEL2 PGP DBF4B
Column: 41598_2024_70358_MOESM1_ESM.pdf-24-CROT

Genes (38): HIVEP2 SLC25A29 OSBPL7 ZFAND3 TELO2 LIMK1 TOR3A MTFR2 UMPS MCMBP HELZ2 ABCA1 PPAT KCTD10 MICALL2 CDC25C MZT1 RGL3 BRIX1 TMEM92 IL13RA1 KITLG CCNE2 GRK6 HROB GALNT12 ZNF532 MDC1 PPP1R18 HDAC7 RRP1 NECAP2 NPM3 TGFBR1 SLC25A19 ACSL4 POLR1B MAFB
Column: 41598_2024_70358_MOESM1_ESM.pdf-25-AC020916_1

Genes (39): FIRRM YPEL2 MRTO4 SLC12A4 PARPBP COPS3 GIPR CFLAR IL22RA1 RFC3 SH3BGRL2 SIPA1L1 ECM1 AFAP1L2 ARHGEF18 EGR1 HAGHL UBR7 CREB3L1 GEN1 CDK5R1 PLXNA3 RNF26 PPT1 CDYL2 CAD ARHGAP19 WDR3 SMC3 ADAMTS7 NUP62 PASK SEMA3E TFE3 CSGALNACT2 ABCA2 TSPAN4 TOM1L2 HAUS5
Column: 41598_2024_70358_MOESM1_ESM.pdf-26-DMPK

Genes (39): CEP85 CD320 ADPRHL1 DAPK3 CENPI SNN BMP1 TXLNG HPRT1 NLE1 KIF24 NLRP1 DIS3L GJB3 CDK2 TLCD1 RAD1 EXOSC2 AP5Z1 MTSS1 S1PR3 ZSWIM4 H2AC6 ST8SIA4 CEP192 NUP107 PTPN9 DDAH2 EFR3B MXD4 SNRPA1 SPTSSA ADISSP FHIP2B SUV39H2 PFKM TUB RHOF ADAMTS15
Column: 41598_2024_70358_MOESM1_ESM.pdf-27-ATRIP

Genes (36): SFXN3 CMSS1 CENPO CEP85L TTI1 DTNA BPGM MSC PRPF4 SASS6 MICALL1 CLN8 CLSTN3 HAUS6 JARID2 GGH WDR97 TNIP3 KDM4B CALB2 SPOCK1 GDPD5 SLC25A11 ADAM28 RAP2A NEBL GATA2 CDC34 USP13 PTPRJ ALDH1B1 TSPAN8 TIPIN KIF15 PSRC1 NOP14
Column: 41598_2024_70358_MOESM1_ESM.pdf-28-ENOSF1

Genes (38): POLE2 LAS1L KRT86 HTR2B SOX2 SECTM1 PSMG1 USP54 SH3PXD2A PNRC1 ZNF121 DCK NRARP ID4 HLTF ZGRF1 ANO6 HEATR1 CTSH NMU POP7 METTL3 URB2 MAZ ABCD1 XDH RHNO1 TBC1D4 PLIN3 XPO4 P3H2 EXO1 LRCH3 IL6ST RPS6KA2 COA7 NANS GJB4
Column: 41598_2024_70358_MOESM1_ESM.pdf-29-PSMG3

Genes (39): CCSAP MTR ASIC1 DYSF CD58 GMPPB TEDC2 CCDC71L MFNG WWTR1 KBTBD6 PLA2G4F KCNK5 SHC4 CHEK2 MBNL3 SPRY1 TUBGCP3 BCAS4 UNG NAV1 TRAF1 MAP3K5 MUCL1 FANCM ALDH16A1 MCTP1 UBTD1 ARHGEF3 PCGF2 ABTB1 DUSP8 MRPL11 SLFN13 MXRA8 COPRS ZNF117 POLD3 AUNIP
Column: 41598_2024_70358_MOESM1_ESM.pdf-30-CHPT1

Genes (41): MPZL3 NUMBL CHMP4C BCAT2 LOXL2 SFMBT2 STK40 GPC2 NOM1 CACFD1 GPSM1 SORL1 SLC25A40 RASA2 PUSL1 TPST2 SOWAHB RUMY4 ENDOD1 DDAH1 TANK RORC LRR1 LYRM7 HRH1 RPA2 TSC22D2 XK MND1 RBBP8 SYBU PAX8 AIF1L DARS2 SPRR1A EXOSC9 CLDND1 COL8A1 METRN TNIP2 MDFI
Column: 41598_2024_70358_MOESM1_ESM.pdf-31-RPA3

Genes (39): CDCA4 NAGK HIRIP3 GEMIN5 MTBP PCDHGB6 CENPW ALDH3B2 DNAAF9 FHL3 CCDC150 BCL3 TCF7 NECTIN3 AFG2A TTLL4 CDK5R2 PLD6 MEAK7 COL18A1 WDR36 PLEKHH1 MYBL1 TFR2 PARP8 NPC1L1 CDC7 SLC6A15 ACAA2 TFAP4 LIN9 PLAAT3 CST6 SERTAD1 PRIM2 ACAT2 BCS1L MACO1 POLR3K
Column: 41598_2024_70358_MOESM1_ESM.pdf-32-FOS

Genes (40): CAPN13 LDOC1 CALCOCO1 HNMT NR2F2 TESC SHB KCTD12 CYP1A1 TAF13 FUT2 APOBEC3B NUDT15 NSMCE4A RAB26 RPIA RAET1E INPP5A DENND2D HSPA14 PDE10A RBM15 ARSJ IL1B PCSK1N METTL8 TSEN54 GPHRA EHD2 POGLUT3 TBC1D31 RGS16 PMAIP1 MARK4 ADAM19 TIPE1 LRRC26 L2HGDH CHDH C2orf69
Column: 41598_2024_70358_MOESM1_ESM.pdf-33-YPEL3

Genes (39): TSPAN18 IL23A TSPAN2 RUNX2 AP4M1 SNRPF ODF2L ROS1 TEX30 LIN54 MTMR11 ICAM1 ZNF627 CGREF1 PLEKHA8 SNCG KCNAB2 TMEM38B ERV3-1 ACP2 PRADC1 ARHGAP33 BAIAP3 CEP128 ODF2 CCDC77 RAD51C USP43 KLF12 TEAD4 ASPHD2 GINS3 NUP35 SNTB1 OSBP2 CNNM1 RAPGEF2 PTPN13 COMMD3
Column: 41598_2024_70358_MOESM1_ESM.pdf-34-MGAT4A

Genes (38): SH3TC1 C9orf40 C4orf46 SLF2 CC2D2A CSPP1 RASSF6 APH1B FNDC10 PAQR4 RAC3 ALDH1L1 WDR44 MEX3A BRIP1 PLEKHG2 MIMS1 ELK1 C1orf35 TRIM7 RNF138 SPRR1B FN3KRP MRE11 SLC30A4 LATS2 SLAMF9 IL18 ARHGAP31 EPB41L4B AMPD3 PXDC1 PPP2R3A ARHGEF17 DCLRE1A AGO4 POLD4 EPHB6
Column: 41598_2024_70358_MOESM1_ESM.pdf-35-TRIM5

Genes (40): SLC16A4 ETS1 CACNB3 ENTPD3 TRIM59 RARA LCP1 NUDT11 MOSPD1 PHETA1 RAD51D GAREM2 DAPP1 GPC4 HAUS4 NFKBIZ ACTL8 YIPF1 KREMEN1 PERM1 TRANK1 CMC2 ST6GALNAC4 CPA6 POLA2 CRACR2A LMTK1 ZFHX2 GALNT6 TOX2 CUL7 KALRN LCE3D IRF7 CCL20 DCPS THAP7 PPIH MBOAT1 ARSA
Column: 41598_2024_70358_MOESM1_ESM.pdf-36-KRT7-AS

Genes (37): SPIN4 MUC4 FLT4 MAGOHB TEAD2 NCKAP5L SCML1 WDR74 LACC1 RAB43 TIMM9 SLC1A3 CGB5 EREG EFNA4 STARD13 REXO5 OBSL1 ETV1 CXCL3 NXT1 SPTBN5 USP37 ACSS1 VPS9D1 MAF PHF5A DIO2 AP1S2 CHRNA5 P2RY6 PLCH1 STC1 PCYOX1L ZNF365 NUDT1 POLR1E
Column: 41598_2024_70358_MOESM1_ESM.pdf-37-CASP8AP2

Genes (35): POLH PPP1R3E DNMT3A TGFB1 ERC2 BCL2 CRCT1 BLMH IL20RA EFNB1 CISD1 AMDHD2 FBXL13 COL27A1 IFNLR1 CLCN2 ATOH8 C5orf34 PSMG4 GPR132 ERO1B COL6A1 KRABD5 SCML2 RASSF1 BTBD19 HSD11B2 PARP3 PFKFB4 BMP4 CPNE2 PDLIM2 BBC3 FAM89B ARHGEF19
Column: 41598_2024_70358_MOESM1_ESM.pdf-38-NHS

Genes (35): SCLT1 RPS6KA5 AVIL CATSPER1 QPCTL NINL FOXD2 FADS3 IYD NARS2 TTYH2 VPS37D CAMK2N1 FAM178B ZBTB46 CCDC69 RAB3A CTU2 RSPH3 TUBG2 SLX9 C3 SHC2 MYO7B BEND7 SLC44A3 RNFT1 WIPF1 CST1 CYP27C1 DIXDC1 PIK3IP1 XYLB MMP11 PRR5L
Column: 41598_2024_70358_MOESM1_ESM.pdf-39-ZNF551

Genes (31): MEIS3 VSTM4 RAD54B STAT5A TUBB2A PRKDC BTN2A2 ROR1 GOLGA6A TTPA ABAT LINGO1 BEND3 SBK1 CREB5 MRM1 GCSAM SLC35F3 FANCC RASSF10 LIAS TREML2 HAUS8 ESYT3 ATP7B RBBP8NL CEP83 A4GALT RNF122 IL6 TIMM8A
Column: 41598_2024_70358_MOESM1_ESM.pdf-40-NAAA

Genes (36): COL22A1 NRM JCAD RRAGD CNTRL B4GAT1 NEK11 ZRANB3 KCNJ12 RNF150 TMEM52 ZEB1 MAP3K8 ARL14 KLK6 MYCN PHLPP1 PADI1 SAT2 RNF157 ZMYM5 SPANXB1 CFAP20DC SLC9C1 GJB5 TTC7B CDH4 FKBPL TAF5 PHLDB3 TNF PCDHA12 RASGRP3 HHEX EPS8L3 OLFM2
Column: 41598_2024_70358_MOESM1_ESM.pdf-41-KIAA1211

Genes (34): PROX1 NUAK2 LRRN2 ARNT2 SLC52A3 ASPG SHISA4 MPDZ FUT6 CHST2 ELFN1 C20orf96 DNMT3B PRKN FBXL2 PDE9A PKIA LRRN1 SLC37A2 ANTXR1 C11orf91 ADAMTS16 PIP5K1B IGFBP5 WNT10B PCDHGA6 PTK7 UGT1A1 EVA1B CXCL14 TMEM141 WNT3 KAZN CYP2B6
Column: 41598_2024_70358_MOESM1_ESM.pdf-42-FAM171A2

Genes (30): C8orf58 PTPRR CNN3 LY9 ACP7 CA9 PKIG GOLGA6B CCDC80 KCNJ15 COL28A1 BMP7 ZNF215 SH2B3 NOG MYCT1 HRH2 SPATA33 ZNF821 PNPLA3 TMEM132C NEGR1 ADAMTSL4 NKAIN4 NR6A1 DPM3 SLC51A FBXO39 PCDHB13 SMCO4
Column: 41598_2024_70358_MOESM1_ESM.pdf-43-CEACAM19

Genes (29): CGNL1 CCDC102A ACOX2 CD300C PRC1 GAS7 SP140 LANCL3 LMO1 ZCCHC4 TRIM6 DRGX PRSS16 TNNI1 RNF125 PRR36 MMP9 MUTYH CSPG5 SLC9A5 ACYP1 DNAH10 LZTS3 RADIL LIMS2 SEMA5A PDPK1 MGAT5B NFATC4
Column: 41598_2024_70358_MOESM1_ESM.pdf-44-KPNA2P3

Genes (30): TMEM37 GPC6 DAB2 SRD5A2 TMPRSS9 DMRTA1 RNF152 FAM131C SLC28A3 CIMAP1B CHAC1 NTF4 LEPR CCDC40 MAP2K6 TMEM200C FBXO2 CHRNB1 IGLON5 UAP1L1 PRR22 ALG10 CRYM FIBCD1 GBP3 ANK2 TRIML2 THSD7A RNASE7 CENPS
Column: 41598_2024_70358_MOESM1_ESM.pdf-45-MPP2

Genes (25): IFIT3 HES2 ZNF699 ALDH1L2 PPP1R1C ZNF57 DISC1 ACSL5 FAAH2 SLIT2 PLB1 COL12A1 EGR3 NKX2-8 PAOX ZNF32 KHDRBS3 PRICKLE2 GPT MKRN2OS NEFL LRRC37A3 DEXI VGF ARMH4
Column: 41598_2024_70358_MOESM1_ESM.pdf-46-BX470102_1

Genes (25): HDAC9 FGF12 C2orf72 TIAM1 CC2D2B SHC3 PIP4P2 EML5 ZIC5 EDN2 LCAT GARIN1A TMEM116 ZC3H6 FGF2 ERVMER34-1 ARHGAP22 HTR7 SAXO5 BPIFB1 OSR2 MAT1A TMPRSS3 ERLN MSH5
Column: 41598_2024_70358_MOESM1_ESM.pdf-47-SCLY

Genes (22): RIMBP3 DOCK10 KIAA1328 EPHA6 ZNF425 ADPRH AZIN2 INSYN1 SLCO5A1 DERL3 VMAC ACP4 PCDHGB5 IL10RA KANTR PLSCR3 SULF2 SEMA3G MYLK CFAP69 BEST3 WDR93
Column: 41598_2024_70358_MOESM1_ESM.pdf-49-XKRX

Genes (28): ARSH ZNF708 RRM2 DRC1 DNAAF4 RASL10A BATF2 FOXD4 MYT1 PLCB2 PSMB9 G0S2 SPATA31H1 CNIH2 NCALD ADGRB2 ABCB4 SHISAL1 MDH1B CPT1B LYPD1 SLC2A14 ACSBG2 DUSP9 OLIG1 FGF1 CLDN16 HSPA2
Column: 41598_2024_70358_MOESM1_ESM.pdf-50-IFNWP19

Genes (27): TACR2 CHST4 NKX3-2 KCNMB4 DLEU7 IQCJ-SCHIP1 ZNF615 RASGRF1 MYO18A LRMDA TMOD2 CHRNA7 POPDC2 EML6 SLC22A2 OCA2 NKD2 ACAP1 MAGEC1 TREX2 KIAA1549L MS4A8 ZNF211 SH3GL3 DCHS1 DYRK3 SERPINH1
Column: 41598_2024_70358_MOESM1_ESM.pdf-51-AL031587_5

Paper: PMC11358385
